Paper: PMC4121205
Gene lists read by software from the paper's tables and supplementary files (Rummagene). Names were converted to human gene symbols, whatever the organism studied; row order is not kept.

Column: pone.0103766.pdf-2-Unnamed_1
Genes (13): TMEM151B, CYP21A2, C6orf89, PI16, CUL9, DAAM2, BTBD9, AARS2, COL21A1, DNAH8, BLTP3A, BEND6, MOCS1
